Gene lists read by software from the paper's tables and supplementary files (Rummagene). Names were converted to human gene symbols, whatever the organism studied; row order is not kept.

Genes (55): S100B, CRKL, YWHAZ, PPIA, EGR1, ITGAX, FN1, FPR1, TALDO1, ADAR, STAT3, HSPA8, STAT2, CANX, IL6ST, HCK, BRWD1, IFI30, COL1A2, CD86, CCR1, CDKN1B, PSMB4, EIF4G2, ITGAM, DUSP4, TNFRSF9, CXCL8, BCL2L11, TRIM2, NUP93, F13A1, IRF4, LYN, SHC1, MCL1, CSF3R, TNFSF4, ID1, ATF2, TNFSF13, STAT1, EIF4A2, NUP188, BIRC2, CAMK2D, S1PR1, JUN, TNFSF13B, ANXA2, HSP90AA1, IL1RN, CSF1R, TNFSF8, IRF1
Column: Table_1.xlsx-Table_S1-Supplementary_Table_1_Differentially_expressed_cytokine_signaling_in_immune-related_genes_between_the_primary_and_metastasis_melanoma
Caption: of the CSIRGs were upregulated in the metastatic melanoma group ( Figure 2B ; **Supplementary Table 1**)  Click here for additional data file

Genes (54): BCL2L11, CAMK2D, IRF4, PSMB4, PPIA, STAT2, CDKN1B, CCR1, TNFSF13, SHC1, S100B, NUP93, EIF4G2, FPR1, HSPA8, DUSP4, TALDO1, EGR1, IL6ST, BRWD1, CRKL, HSP90AA1, STAT1, EIF4A2, HCK, MCL1, IRF1, TNFRSF9, LYN, ITGAM, FN1, TNFSF13B, ATF2, TRIM2, STAT3, CSF1R, TNFSF8, ANXA2, IL1RN, TNFSF4, CANX, F13A1, ITGAX, S1PR1, CSF3R, CD86, NUP188, COL1A2, IFI30, JUN, ADAR, BIRC2, ID1, YWHAZ
Column: Table_1.xlsx-Table_S2-Supplementary_Table_2_The_results_of_univariate_Cox_regression_analysis
Caption: of the CSIRGs were upregulated in the metastatic melanoma group ( Figure 2B ; **Supplementary Table 1**)  Click here for additional data file

Genes (6): EIF4A2, YWHAZ, MCL1, NUP188, ID1, STAT1
Column: Table_1.xlsx-Table_S3-Supplementary_Table_3_The_results_of_multivariate_Cox_regression_analysis
Caption: of the CSIRGs were upregulated in the metastatic melanoma group ( Figure 2B ; **Supplementary Table 1**)  Click here for additional data file

Paper: PMC10070796
